Gene lists read by software from the paper's tables and supplementary files (Rummagene). Names were converted to human gene symbols, whatever the organism studied; row order is not kept.

Genes (12): AIFM3, FAM81B, CACNA1C, TRIP11, ADAMTSL2, FAM234A, COL5A2, RCBTB2, PTCHD4, HECTD4, AHNAK2, KLF15
Column: TCA-8-88.nxml--Gene_symbol
Caption: We obtained a list of candidate somatic mutations, of which 1**2**  Details of predicted non‐synonymous single nucleotide variationsHECTD4RCBTB2KLF15CACNA1CTRIP11AHNAK2AIFM3FAM81BADAMTSL2ITFG3COL5A2PTCHD4

Paper: PMC5334298
